Paper: PMC5935738 (part 4 of 7)
Gene lists read by software from the paper's tables and supplementary files (Rummagene). Names were converted to human gene symbols, whatever the organism studied; row order is not kept.

Column: 41598_2018_25451_MOESM2_ESM.xlsx-Sheet1-Unnamed_8
Caption: Supplement Table S3
Genes (2345): HMGB1, ABCG1, MYCBP2, SH3BP2, BAZ1A, CREM, DYRK1A, WDR37, UFL1, PNMA2, MEF2D, YWHAH, KIF3B, VOPP1, RBMS1, GORAB, BAG4, CCDC82, CNBP, ZXDA, PDPR, TRAM2, NR3C2, ASAP1, TP53INP1, NSUN5, SLC36A1, SMC2, HNRNPL, PALM2AKAP2, DDAH1, FBXW7, GRK5, ITPR1, DLG5, ZNF106, AKAP5, PRKCA, MPP3, GPATCH2, KIF20A, GSN, CYB5D1, TRAPPC8, PAPPA, AQP1, CAPRIN1, DRAM1, MTA1, SLMAP, POLD3, DDX21, CALM1, CENPQ, SHMT1, HOOK3, TTK, MSN, PRKCD, FCHO2, MGAT1, HNRNPUL2, PAG1, ITGA6, GOLT1B, IRS2, PIP4K2C, NEBL, THUMPD3, TMEM123, MED31, ZNF317, NAIF1, CSDE1, SLC25A3, TTC3, GRB10, OCRL, PRPF8, LRP12, CEP170, RBM14, PSMD12, PPFIA1, H2AZ2, MFAP3, PTBP3, QKI, COL4A6, CTDSPL2, HECW2, LIMD2, PTS, REV3L, RRAGD, FSTL1, FOXD1, SEMA6D, SYNCRIP, ADAR, SERPINB5, FNIP2, HNRNPA3, DMTF1, PCYOX1, SLK, ZBTB7A, PPP2CB, IFT22, IFRD2, LIPH, KIAA0408, DIO2, ALDOC, AMBRA1, TRAPPC6B, DHX9, BAD, MFSD6, E2F7, CREBRF, RNF145, ALG12, USP6NL, MAN1A1, NIPAL3, F3, MEGF9, SNX4, NFYC, SOS2, CCT5, VEZT, RO60, C3orf38, NEDD4, IGF2BP1, FAM193A, KIF16B, RRP1, PHLDA2, HDGF, ZNF329, P4HA3, TMEM87A, FAM43A, CHD6, JUP, SEC62, BLTP2, KIF21A, MKX, GRM3, STAT5B, BAG5, PHIP, NPTX1, HERC3, VCP, AFG2B, NEK7, DOCK4, FNIP1, ZNF480, PEG10, PAQR4, MTF1, CTCF, UBE4A, OSTF1, BANP, CDC42SE2, HIVEP2, FMN2, ZC3H12C, C17orf100, EZR, ARID1A, FOXJ3, CELF1, CDIP1, ADAT2, USB1, SLC25A36, ZHX2, UBA6, LRRC4, ZFYVE16, CD47, SIK1, ING3, PRKDC, POLH, KLHL15, HOXC4, AAGAB, GFOD1, RPS7, FAM120A, MSANTD3-TMEFF1, HSDL2, PCNP, DESI2, KIAA0040, CDS1, SYNJ1, C6orf62, NUP210, STOM, ARCN1, USP38, NARF, SLC30A6, HMGXB4, TRAF3, ZNF302, P4HA2, NAGK, TNRC6A, DTD2, ATP2B4, EZH1, BCL7A, CNTRL, PIGO, RERE, AP4E1, PCDH7, TRMT2B, PITX1, EIF4B, IL6ST, PTGR3, UEVLD, NRP2, NCS1, STK38, PDE12, ADCY6, PERP, EEF1A1, SRSF3, TAOK2, DTWD2, ZNF407, SRSF4, ERBIN, CISD3, KMT2A, C1orf174, FOXP2, LUM, PHACTR4, ZNF706, RASGRP3, RGS1, RAD23A, ATG5, RNPEP, FSTL4, KPNB1, PCNT, COQ10B, G3BP1, ZFP36L2, ZNF280C, MBOAT2, RB1CC1, XXYLT1, DDX46, KMT5C, SNRNP27, IMPA1, CEP55, ATP2B1, ZNF532, MSH2, GDI2, PTHLH, RAB28, THAP6, ETV6, PHF21A, CAMSAP1, PTPN4, CACNB4, ADD2, CCAR1, SNX19, CAMK1D, RNF31, SLC71A2, WDR4, HLCS, ARF4, SGPL1, NMT1, NUP43, KANSL2, NFX1, PRELID2, MCAM, HS6ST2, TRAFD1, YJU2, TSPAN3, MTX3, SRP68, BECN1, ICE1, MLEC, MMAA, CKAP4, MAMDC2, NAMPT, CNPY3, NEK3, TM9SF3, TGOLN2, PITPNB, MCU, SERP1, SRGAP1, ABHD2, SNX27, JADE1, KCTD3, LRIG3, ZFYVE27, INTS13, KIF3A, MB21D2, ABI1, DRC4, DPY19L1, RAC1, ATG7, DNAJC6, LGTN, POM121C, NR1D2, TFAM, KPNA4, MAPK11, SMNDC1, CADM1, FZD8, STX3, SSR2, DAG1, DOP1A, CBX4, THUMPD1, AZI2, ASXL2, SOAT1, CDCA2, NDUFA10, CUX1, L1CAM, MARCKSL1, RANBP2, FAM222B, ORC5, C2CD5, CD2AP, CSNK1A1, ATP9B, SLAMF7, RASSF3, DOK4, TOR1AIP1, IFNAR1, MLH3, ZZEF1, RBM25, TMEM260, ADGRG2, CYTH1, CCT6A, ZNF350, MAP1LC3B, KRT80, ZDHHC13, TBPL1, UGGT1, MACF1, ARHGAP19, SPOCK3, GEM, SHOC2, DNAJB11, LIMCH1, TMEM51, NUP58, BHLHE22, RNASEH1, SLC16A10, PEA15, MINDY2, FAM107B, HDGFL3, FANCI, SUMO1, ARL2BP, NLGN2, NAP1L1, PLEKHA1, TBC1D20, USP34, TOMM5, LYRM1, UBR7, GNAS, CCNG1, SCRN1, CALU, IDH1, MARK1, SON, MAP2K6, HNRNPA0, GTF2A1, TRIM8, GSE1, MEDAG, CEP120, SENP1, ITGAE, PRPF4, EIF4G2, FXN, PTPN18, FNDC3A, GOLIM4, PSKH1, EEA1, COG1, SLC2A3, NCOA1, SLITRK4, NT5DC1, YBX1, CACNA1A, SOCS6, RNH1, MAP7, GNA12, HOXA5, PHF20L1, MEX3B, CDV3, VPS45, FKBP2, TRIO, AMPH, SATB2, RBM15B, FOXG1, TMED7, FRY, KBTBD2, HMGA2, NINJ1, NEURL1B, VASH2, GFM2, ISCU, SLC30A9, GALNT2, PHF8, ZMYM2, BCL7B, RCOR1, DLGAP4, MACROH2A2, UBTF, CCR6, DKC1, ZBTB4, H2BC12, MPPE1, PTPN11, GET4, PTN, SACK1H, IPPK, UBAP2L, ZER1, PABIR1, ENAH, GIPC1, SSR3, MIDEAS, NDUFV3, STAT1, SLPI, ABHD3, ZNF644, KCNMB3, EIF4A2, SBK1, ZCCHC7, MTERF1, KCTD10, ADO, RALGDS, FOXM1, SDAD1, ZNF614, PURA, SPOP, LRRC55, CTBP2, ATP5PB, SHOX2, MED14, PGAP3, PIGA, SKI, FBXO33, ADGRL1, PRRC2B, UBE2Z, TSPAN6, IGFBP5, LTBP1, MSTO1, NSDHL, KAT6B, EPHA4, LRBA, PLAAT3, CCDC150, SLC39A9, CRIM1, ARL6IP6, MFAP3L, FBN2, ZSWIM6, SGK3, KMT2C, EDNRB, RPAIN, STIM2, PIK3R3, PUM2, DNAJA1, ZNF436, CLCN3, PELI1, GDNF, PPP5C, TLK1, SCMH1, USO1, GRK2, HAND1, ARHGAP26, PER1, TRAPPC10, RUNX3, LRRC8A, TJAP1, C12orf43, LPGAT1, ZMIZ1, ZNF45, TMEM101, ANAPC16, FIGN, PHF12, OSBPL11, MACO1, WAC, FOXE1, RABGAP1, TP53BP2, PAN3, FBXO11, RNF114, GLRX3, RASSF9, CSNK1G3, LBR, TANK, TRIM24, PPP6R3, TERF2, OXNAD1, YIPF4, EXOC7, OGT, ATP2A3, RNF213, JAZF1, CHST3, DAB2IP, AASDH, RAI14, MTMR4, CDK5R1, ZDHHC21, PXN, PNO1, TTC33, DSE, MALL, CDKN2D, MYO1D, SUZ12, DDX18, TPD52L2, TSKU, CAMLG, TNK2, SLC9A6, NRN1, KCTD1, MCM4, FYTTD1, SLC25A16, EHBP1, CSPP1, NUP205, AKIRIN1, TOX, RNF187, CS, ROBO1, ACTR2, PRMT2IP, BCCIP, ELL, LYPLA1, NF1, MGAT2, CDK6, ZNF503, NRBF2, RASSF5, PER3, MAFG, ITGA2, LIPA, YWHAZ, SPATA2L, RGL1, ZNF385A, NAA35, GALNT10, COBLL1, CPSF6, OAF, TP53INP2, MICAL2, LMTK2, HOXA3, RNF125, GALNT12, RBPMS, FBXW11, DENND10, USP47, EIF3B, KDM2B, CISD1, RPS6KB1, EIF4G3, CNNM1, STAT3, CAPZA2, SLC2A1, CEP57L1, GNAI2, TRAPPC11, SFMBT1, IGFBP4, MRPS2, RUNX1, ZBTB34, ACVR1, CCDC3, BASP1, FADD, BMS1, SEMA3A, TRIQK, GDA, LAMA1, RFX7, RNF11, SCHIP1, ZNF281, CERT1, ZNF33B, TOB1, PDHX, RNF40, ATOSA, CAVIN1, RSRC1, ZHX3, ARMCX2, IFFO2, NAA40, CYP2U1, ATP5MG, USP13, EXT1, ZNF140, TIMM22, FOXP4, CDC42EP4, TXN, PLEKHO2, RAB10, ATP8B2, CCDC43, IRF2, UBE3A, IER3IP1, CDCA5, KRABD5, SAMD12, GPHN, ATG13, NCOA4, FHL1, COX15, SLC25A25, PXDN, SLC25A46, AFAP1L1, RNF115, UNK, NF2, PHTF2, PTCH1, CMTM3, TNS3, HECA, MFSD12, TLE4, PPP3CA, BTAF1, SLC4A1AP, PDIK1L, RELN, DLAT, CHSY1, VLDLR, ELAVL1, MRPL3, HCFC1, UBXN2A, PTBP2, GUCD1, STRIP1, CNIH1, IRX3, PLCG1, WNT5B, PABPN1, SPEN, SSH2, NR3C1, TMEM131, RNF217, APOBEC3G, IPO5, INTS6, SCARA3, UBE2L3, ANP32B, ECI1, SBDS, RAP1A, ABHD17B, ZNF324, BZW1, MTMR2, SMIM11, XRCC4, PLK4, CREBZF, FMR1, ASH1L, FAM171A1, EMC2, ZNF483, AS3MT, TWF1, PDE4D, CLEC2D, CLIP4, ATP5IF1, NFKBIA, OPA1, NT5DC3, RAD17, PLCB2, WDFY1, TMEM158, CD53, PRDM8, MBNL1, FBLN5, USP9X, SERF1A, CNOT10, SLAIN1, UBE2D3, CUL5, NCOR2, CLIP1, MAFB, ACTN1, SLC35G2, EGFR, SAMD10, MTCH2, PPP3CB, TRA2B, NUMB, TNFAIP1, ETF1, BCOR, MORC3, SLC7A1, ICAM1, VPS26A, CDH13, MARK2, CPEB3, SPINK6, TWSG1, UBFD1, ZFHX3, METTL25, TMEM230, CCND1, SNX5, DCTN4, PIEZO2, ERCC6, CALCB, DEK, TARDBP, UBXN8, SLC25A4, PCCA, PARK7, CRBN, MKNK1, ITGA5, SLC41A3, ARMC8, LOX, SVBP, FBXL3, PPIF, POM121, MFSD8, STEAP2, CNOT2, CBX7, XPO1, ADPRM, ZNF704, ERRFI1, YTHDF3, HSPB8, F11R, PKDCC, SIM2, GRIK2, ZNF638, HECTD2, TM6SF1, LHFPL6, CDK1, AP3B1, PIK3CA, PTPDC1, CSTF2T, CYBRD1, COG7, USP14, HECTD1, LIMS1, PABPC1, AFTPH, CCNL1, IFT80, PRTG, MRPL44, NLN, GALNT3, UBXN1, TEAD1, RPL7L1, TCF7L2, ETV1, SPPL2A, SETX, SOX4, MASTL, CYB561D1, HMG20A, TBC1D9, TGM2, CLTC, OR8U8, EPHA2, PIKFYVE, ZNF609, FUBP3, CDADC1, LRRC4B, LZTR1, DCPH1, STK40, WRNIP1, PPP2R5C, RALGAPB, USF1, DYM, UBE2D1, IPMK, EGR3, SEMA3C, RNF8, MIGA1, LRRC41, TRIM35, ZMAT3, MTF2, UBR1, MAP2, UNC5B, MOB3C, ATP5F1B, ENOSF1, SHISA9, LRRFIP1, ANTXR1, GPATCH8, DNAJC1, ARL1, KDM1B, LSM14B, H4C4, JRKL, BMERB1, RGS19, DNAJC11, AKAP11, DONSON, TCEAL7, NUP98, PUM1, ARRDC3, SIRT1, TMEM222, CDCA7L, LACTB2, ERGIC2, SPATS2, MECP2, HEATR3, DENND5B, NBEA, CDC25C, TMBIM6, TIA1, ZDHHC7, FHIP1B, TPP1, SPRY2, ZNF766, ACVR2A, SEC23A, ITGA1, RASA1, MYT1L, UBASH3B, GLCCI1, SLC27A1, ZNF280B, CAST, PFDN4, TNK1, SFXN5, OTUD5, FAM219A, ZXDB, INTS5, RUNX1T1, CAMK2B, MIER1, NFIC, CCNA2, KDELR2, SCD5, ZNF197, PLAG1, CDC42EP3, GLG1, AGPAT1, LRIG2, ZNRF3, STX12, SIPA1L2, HNRNPA1, VEGFC, LARP1, UBLCP1, MAPKAP1, SLC48A1, MMUT, DENND6A, PON2, BICD2, TRUB1, HPRT1, RFC1, UBE2W, EYA4, HDGFL2, TNFAIP3, SPMIP4, SIPA1L1, MEAF6, RBM26, ANP32E, CD44, CSNK1E, TNRC6C, ATP13A3, PPTC7, TAGLN2, PDGFB, TPP2, TRIM23, SALL4, IFIT5, INPP5A, THSD4, U2AF1, ATG14, CUL4A, CILK1, GSDME, RICTOR, GLCE, STYX, ADD3, ANO4, IFT54, PTPN13, ETV5, TM9SF4, SEC24A, UTP25, CCDC88A, CHORDC1, RPAP2, DDX50, SBF2, SETDB2, ATP1B1, ARL8B, RABL6, VKORC1L1, QSOX2, PMP22, SETD7, NXT2, LSM12, UBE2K, SLC25A24, SV2A, RBFOX2, FGF2, TSR1, OTUD6B, PDPN, CCDC6, DENND1A, FKBP11, GLUD1, RSBN1, VAMP3, BRWD1, BCL11B, FBXO45, ZFP36L1, TLE3, BBX, CLINT1, CHKA, EPHX4, MED26, STAG2, MINPP1, TLL1, MED13, RPLP0, CFAP418, POLR2E, TWF2, CXXC4, SCN8A, AP1G2, TACC3, ZEB2, SPRTN, ADRB1, PKN2, USF3, DKK3, VPS50, POLR1C, PRRG4, RFC5, DSTYK, ZC3H18, LAPTM4B, ATL2, RB1, PIP4K2B, ARID1B, ZFR, SLFN5, NUP50, FRS2, ZFP1, TYMS, CTSB, CNNM2, ACSL3, ANKFY1, PRPF40A, GPD2, UBL4A, PEX12, AMMECR1L, MRPL10, HNRNPF, DHX57, ALPL, KMT5B, PHAX, SP2, SLC30A10, HEATR1, ELAVL2, GPT2, SPOCK1, YIPF5, BOD1, PUS7, BTRC, PALLD, DDX54, RHOQ, WDR48, ARL5A, TMEM250, LANCL1, RBL1, MIA3, DIP2A, PLD3, ONECUT2, RPRD1B, SKIC8, C6orf120, POLA1, LRRC1, DNAJC13, SMOC1, EXTL2, FKBP5, SLC39A10, MAF, FBXL17, DNAJB14, APPBP2, MYLIP, USP25, MMP2, SMG1, SPTSSA, ABCE1, UNC5D, NPEPPS, MEPCE, DUSP16, JARID2, ZHX1, AXL, NHS, COL5A1, HNRNPR, SLC20A1, ZDHHC23, DNAJC16, BNC2, MGLL, CASD1, FGF13, PMEPA1, OSMR, WDR82, NPAT, MAP3K1, VPS25, YY1, SPAG1, CSTPP1, ADIPOR2, RNF128, KLHL13, SPOPL, PDE4A, CCNJL, ZNF625, IGF2BP2, TAOK1, PRSS23, AP3D1, MLLT6, TPGS2, NELFA, MATR3, SHPK, STX16, DUSP14, MED28, CDC37L1, GTPBP8, RBM47, GIT1, RFX6, CTR9, SLC39A8, SH3YL1, MEX3A, FAM76B, C5orf24, NT5C3A, OLFML2A, NKAP, DORIP1, CYB5A, POLR1A, SNAPC1, KIAA0930, POU3F2, FERMT2, PTAR1, ZNF20, ZBTB37, NOL6, MAN1A2, GJC1, AMOT, SOCS4, RAB5B, RAB6A, LYST, SLC37A1, SACS, CCNF, DERL2, THAP12, TSC22D3, TENT4A, ZMYM1, CNN3, PIK3R1, DDX1, PSIP1, ZBTB18, SCAMP2, THUMPD2, CTNND1, SP3, MSL2, BCL10, WDR12, KDSR, ARHGAP23, NEDD1, RTN4, UBE2J2, PHF5A, CYTIP, PNPLA8, PBX3, CITED2, EDIL3, ST7, WDR45B, NALCN, ZNF236, TRAF5, CASP7, PTBP1, ZNF770, NCOA7, STARD7, SH3PXD2A, PITPNA, BRSK2, NREP, INSIG2, CSNK1G1, XPR1, RPRD1A, CTBP1, ANKLE2, UBE2A, RNF38, SUN2, PTPN23, HEXIM1, DNAJC5, SEC61A1, TMEFF1, PDZD2, SHFL, TSEN2, MED1, STARD3NL, TNC, U2SURP, PALMD, MXD4, NWD1, ZBTB8A, SLC10A7, RAB3IP, YME1L1, TPBG, RBBP4, HEG1, GTF2IRD1, FZD3, ZBTB10, CLN6, ZNF326, VEGFA, GALNT1, ZNF572, DAAM1, HOMER1, RMDN1, ITPRIP, KAT7, PYM1, JAG1, VCPIP1, CAMK4, KEAP1, MAPRE1, RALA, ILF2, PPFIBP1, DCAF12, THAP10, DYNLT3, DFFA, TSC1, SQLE, NRCAM, DUT, SLC25A44, SMCHD1, ABHD17C, ARSK, MRPS5, TIAL1, PDZD8, CIAO1, RCC2, DMD, PHF20, ADARB1, MKNK2, MICALL1, TCF12, ZNF516, SNRPA1, IGSF3, YEATS2, TMPO, PRMT6, ZMAT2, RBMS3, IQSEC1, SRRM1, MRFAP1L1, KHNYN, SLC38A9, LYPD6, RIF1, TXNDC12, RORA, MAP3K13, RBM41, WASL, C4orf33, NAP1L5, HMGN5, NCK1, RSPO3, TYRO3, LONRF3, PPIP5K2, MBIP, LHFPL2, UVRAG, STARD4, TMEM167A, MFN1, SCG2, PRKCB, SH3KBP1, BPTF, AGPAT5, C1orf74, ACSL1, CHD7, FYN, PDS5B, ORC2, ISOC1, POLR2G, SNF8, DYNC1LI2, SLC39A14, IFT74, ARFRP1, CDKN2AIP, PLA2G12A, FAABTP, RSL24D1, CHSY3, SNRPC, HIC2, LYSMD3, SH3BP4, FOXF2, BIVM, IRF2BPL, VEZF1, AHDC1, CHD1, SRSF6, ZNRF1, NOMO1, NDFIP1, PBX1, CMAS, HNRNPH3, BTF3, GRAMD2B, BRF2, RPL23, NUFIP2, HIP1R, TRPS1, CXADR, GREM2, CELF2, PELI2, RHOA, ELAC2, PNRC1, AUTS2, WIPF2, YWHAB, ARHGAP11A, CCM2, MTA2, EI24, ASPH, EP400, SYT1, NTN4, ACTR3, WNT5A, FZD6, POFUT3, FRK, MET, PPP2CA, SNX13, JADE2, CCDC86, SKIL, SWAP70, OXSR1, HDAC9, TCF20, DUSP7, NR2C2, RRM2B, FAM114A2, SLC25A43, FAM120AOS, CMTM6, TMEM201, SMARCC1, SETD2, PDP2, FLT1, BICC1, WBP2, TNPO1, SLC25A26, CD46, TMX3, SLC31A2, FBXL20, SCAF4, SARAF, CHST2, AGFG1, SLC44A1, FHIP2A, FRYL, NUS1, BTN2A1, OTUD1, NSD3, CWF19L1, PAX9, CD164, RHOBTB3, TOP1, MAP3K7, RAB6B, MAPK1, ACADL, KLHL5, MAP3K2, ATXN7L3, ZMYM3, ELF2, ABCC1, SPIRE1, NOTCH2, ARIH1, GATD1, EPC2, ARPC5, HOXC10, CELSR1, SPRY1, MYO9A, PXK, RAD18, KCNK1, NMI, ZNF514, TWIST1, CNEP1R1, ARPP19, CAMTA1, MRPS10, GLE1, CUL4B, ZNF608, ZFAND5, RCN1, ATP6V1B2, TMEM255A, MARCKS, VPS36, SMIM15, RPTOR, ELK4, IGFBP7, PHF14, HIP1, OSBPL8, SLC6A15, MED13L, RBL2, TRMT13, GAS1, GTF2F2, CNST, EMP1, ARL6IP5, TRANK1, TTC14, PPP1R3B, REV1, NIN, GINS3, TOB2, TMTC4, APBB3, DECR2, TXNRD1, CFAP263, EPB41L4B, MXI1, ZFX, CDKN2C, ARHGEF10L, MBOAT7, YWHAG, NHLRC2, DENND5A, FOXN3, UBE2H, TM2D3, RBMS2, CAPZB, ZBTB20, MKRN1, ADGRL2, ECT2, MTERF3, SV2C, PKP2, ACYP2, MEF2A, HSP90AB1, EPHB1, RNF19A, SERPINE1, STXBP3, CAMSAP2, SEPHS2, TRIP11, MTREX, PCOLCE2, TCF4, PPP2R1B, CAB39, CGGBP1, NKRF, HOXC13, DNM1L, SOBP, TGFBR2, WASF2, HSPH1, ARID4B, CTTNBP2NL, CDK12, ANKRD52, NAV2, PRKX, RAD21, ZCCHC9, CAND1, NALF1, ELMOD2, TIMM10, MED6, COL4A1, RAB7A, IL15, OXR1, MRFAP1, IFNGR1, NADK2, RBPMS2, MAPK6, EP300, SINHCAF, BTD, NIPBL, BCL2L12, BCL2L11, BTBD3, BACH2, COA7, NKX3-1, CSNK2A2, SC5D, HOXA11, HDIP1, BRD10, LAS1L, MIEF1, TBC1D15, RARG, EBF1, USP3, GOLM2, ZNF180, FBXO28, OLR1, LRIG1, BCL9, GIT2, NELL2, CHMP2B, GSK3B, MOSPD2, PDS5A, SLC11A2, OPN3, MAGI1, TDRD9, ZNF181, SPRY4, TRIP13, CORO1C, SEC14L1, ACTB, HPF1, CDC42BPA, PGRMC1, AADAT, CLOCK, TEX261, GSPT2, ENTPD4, SLC41A2, SRSF10, H2BC15, INSIG1, PTMA, DNAJA3, ZBTB33, HSPA13, BRWD3, EPS15, NLK, ESYT2, AGO3, CEP44, RAB29, PEX5L, KIAA1586, PPP2R2D, SLU7, SNRNP48, PLEKHA3, PLEKHG3, LUC7L3, CNOT7, CHEK1, ETS1, HERC5, CEMIP2, PTP4A2, ZFHX4, ARVCF, ZNF695, DNAJC12, ASZ1, VPS13A, IPO7, IRF4, E2F3, RAF1, PHRF1, KANSL1, CBFA2T3, SESTD1, IPO11, GDAP2, UBR5, EXOSC3, HERPUD2, ARID4A, TSLIG2, HOXA13, NOM1, TBL1X, LNPEP, JKAMP, RGS17, SCN9A, MEIS1, NFE2L1, ZWILCH, TMEM267, CFAP20, HEATR5A, RAB11FIP1, SUGP2, HNRNPA2B1, TNPO2, TSHZ3, TNRC6B, KLF13, RIPOR1, HNRNPK, GIGYF1, NT5E, DUSP10, ZNF276, GOLGB1, MOB4, ZDHHC9, STAU2, HIPK2, ANKIB1, PAPOLA, CDCP1, RFTN1, AP2B1, DNAJC2, HOOK1, ZNF410, SGCB, UNC13B, ATXN2, SLF2, NEDD4L, PTGES3, SNX16, GABPB1, AMMECR1, TCOF1, ATXN7, TBL1XR1, NFIB, CCDC117, TAOK3, ABRAXAS2, SLC22A5, VANGL1, SACM1L, CREB3L1, PSMB7, ARL8A, SGMS1, ZNF691, ZNF385B, RBM12, JAG2, SAMSN1, CLN3, UBR3, AMD1, COPB2, SHPRH, ZNF473, TIMMDC1, C19orf53, MTARC1, SUMO2, ANKRD17, C10orf88, ACTR1B, PLEKHA2, MYO1G, CALM2, PLEKHO1, KBTBD11, NFE2L2, ITSN1, ACSL4, PCTP, HOXB9, SPIN3, KDM6B, RSRP1, ZNF512B, KALRN, TBC1D8, BAZ2B, SNX3, TGIF1, TMEM138, APC, DLX2, RDH11, SOCS2, PLXNA2, MRPL35, YWHAQ, LMBR1, EFTUD2, PCBP2, AZIN1, SASH1, SGPP1, KIAA1217, ARK2C, CA12, CDC42SE1, CPE, PREPL, PGAP1, YAP1, UCHL3, ZSCAN5A, RHOT1, OGFOD1, GOLPH3, KIF18A, FNBP1L, C15orf40, BCLAF3, AJUBA, CXCL5, RAPGEFL1, ABCC5, GLRX5, PARP16, RIN2, ROCK1, MARVELD2, TENT2, TMEM223, NDEL1, BRCA2, RANBP9, FBXO32, PRDM1, DEPDC1, TET2, CYTH3, RND3, DENND3, NEK9, GART, SNX18, FDX1, AGTPBP1, CYP51A1, CELSR3, B4GALT1, ZNF112, FGFR1OP2, TUT4, GLUL, ENKD1, DDX47, USP28, GLYR1, JUNB, SMG7, EFR3A, ADRA2A, B3GALT6, GDF11, GDE1, KDM2A, RSRC2, BAHCC1, UBE2R2, APBB2, ERGIC1, MBD1, CBLB, SLC26A2, ZIC2, MAT2A, TICRR, TAF15, WIPF1, COL1A1, CCP110, TXNDC5, HUWE1, PFDN5, GOSR1, NOL12, STAM, RAB11FIP5, WDFY3, VIPR1, DLL1, CACNA2D3, NDUFA8, TRIP12, SERINC3, YARS1, FEZ2, CDK13, PTP4A1, SLC12A8, FAM13B, CTTNBP2, ESCO2, PRDM10, FANCD2, ZNF518A, DNER, MAGT1, ZRANB2, RBM27, ZBTB35, SPIN4, TENT4B, TMEM141, KMT2E, ERAP1, SAMD11, CNOT6, EARS2, MRM3, JMJD1C, PIBF1, SCYL1, CCNI, SLC35A1, DCUN1D1, GCNT7, ME2, CDKN1C, C2orf42, IFT20, PSMG2, GPR180, INO80D, IDE, KPNA6, SOX11, TMEM43, TOE1, PHC1, SLC7A5, WWC1, EIF4H, CTNNB1, SEC22A, L3MBTL3, PDCD6, R3HDM1, STARD13, TMEM65, CDYL, ACER3, CDCA8, CFL2, NPTN, GTF2A2, PTPRK, VPS4B, PGRMC2, CYP1B1, CDH2, SH3BGRL, NCKAP5, UBE2V2, PPP3R1, MAP1B, MSANTD3, BKGD, MPDZ, PABPC3, PMS1, RNF182, COL3A1, EPM2A, PDZD11, KLHL28, ZFP91, AIMP1, CPT1A, MAP2K4, EFNB2, RIC1, FBXO27, MPDU1, TRIM71, TES, SEL1L, ATF7IP, SLC38A2, RNF13, ABTB2, USP7, CPM, PDPK1, NR2F2, NR4A2, COL2A1, DPY19L3, REEP1, METAP1, LUZP1, BMPR2, PNN, DELE1, ANKAR, SESN3, GNB4, TASOR2, DNAJA2, ENPP4, KHSRP, METTL23, DLST, MBNL2, STOX2, LAMC1, HMGA1, PPIE, KCTD20, ZNF711, EGR1, RBPJ, MAPKAPK3, HTRA1, ZC3HAV1, TRIM29, SLC2A12, CMTM4, KIF5B, ADH5, ZNRF2, ILF3, GCLM, SYNE1, SH3BP5, OSR2, PAXBP1, ETS2, DCBLD2, TGIF2, NRXN3, DCBLD1, DAZL, SUPT16H, SSBP2, VAV2, TMEM25, DDB2, ARFGEF1, KDM3B, HDAC2, AK2, HRH1, TTL, KLF7, BTBD10, RESF1, ZBTB5, ZNF678, DUSP3, COL25A1, MLKL, ARNT, WWTR1, TET1, ADAM19, PTPN12, TTC38, PAPOLG, TUBGCP3, GNAI3, PAIP2, ZNF618, OBI1, WDR26, RAD1, NDC1, RAB33B, GYPC, MRTFB, UBE2O, KAT5, ATAD2B, HACD2, RRAGC, PPP1R12A, PPIL4, KCNG1, PURB, ATF1, CD274, MIDN, GSKIP, TSHZ1, ADAMTS3, EIF6, FANCB, THAP5, MLXIP, ORAI2, DCUN1D2, PRUNE1, RPF1, PAQR5, EXOC1, ATF5, FAF2, RBBP6, PLAGL2, WTAP, USF2, PHF6, MKRN2, EPHA7, COTL1, POMGNT2, AUH, SRPK1, NUP153, ZNF462, NNT, ALPP, IL13RA1, RAB21, PRIMA1, ACTN4, CMIP, TMEM38B, NEURL1, RAP1B, WHR1, KIF1B, YAF2, GNPAT, ATRX, SETD3, SOX3, DLD, WWP1, SORL1, CENPF, CDIN1, PAIP1, PLPP3, YBX3, FAM199X, EMC4, EIF2AK2, UBE3C, GAPVD1, DCLRE1B, SWT1, EIF3A, ERI1, CDC42, KAT2B, ZNF451, AMOTL2, ZC3H11A, SCP2, LIMD1, ERI2, SLBP, NABP1, ALDH18A1, CHERP, BCL11A, GAN, CCDC66, ELFN2, MYH9, FBXL19, PNISR, PWWP2A, XPO7, VPS35, INO80E, MEIS2, EBAG9, CAMK2D, TXNDC15, SMC1A, OAS2, TPCN2, HIPK1, PDLIM7, BCL6, KATNBL1, LTN1, SOX2, PHC2, TM2D2, TANC1, KLHL29, MTFMT, SMYD4, NPR3, RASSF2, PRP4K, CAMK2N1, FNDC3B, TRAF7, DOCK11, ADIPOR1, BIRC3, ISL1, TUBGCP5, EHD4, YTHDC1, HMBOX1, IGFBP1, PCNX4, PTGR1, RNASEL, PHACTR3, MAST4, GNS, ESD, ARSB, LMNA, KLHL24, HOXA10, STK39, DDX3X, MBD4, BAZ2A, THADA, ADNP2, BAZ1B, ARIH2, BOLA3, INTS4, JPH3, KDM5C, SDK1, RPS6KA5, SETD9, AIRIM, DDX6, PIP4P2, ZNF267, RECK, ZC3H13, DNMBP, CTC1, PKD1, SNX9, GGNBP2, KCMF1, OSBPL5, BMP2K, VPS4A, ZEB1, SPSB1, ERC1, UQCRB, TBC1D22A, FOXP1
